Paper: PMC8381193
Source: Rummagene, which extracts columns of genes from supplementary tables. Genes are given as human symbols even where the study used another organism, and not in the table's order.

Column: main.nxml--Unnamed_0
Caption: Genetic polymorphisms affecting the immune response against COVID-19 (**Table 2**)  Genetic polymorphisms affecting the immune responseCCR5Complement C3IFITM3TNF-αTLR7ApoEDBPDPP4GSTT1
Genes (6): CCR5, DBP, DPP4, GSTT1, IFITM3, TLR7
